Paper: PMC9241446 (part 20 of 50)
Source: Rummagene, which extracts columns of genes from supplementary tables. Genes are given as human symbols even where the study used another organism, and not in the table's order.

Column: DataSheet_1.xlsx-Supplementary_file_1-Unnamed_44
Caption: R-packages limma (28) and clusterProfiler (29) respectively. The gene set libraries for GSEA ( **Supplementary File 1**)  Gene set library for GSEA  Click here for additional data file
Genes (1014): SPTBN1, PGA3, RPL23A, INSL6, MKI67, VPS18, RBBP8, ORMDL1, ARC, MRPS5, PTPA, CDC123, WLS, PRKD2, RPL14, CLSTN1, NDUFA13, SNRPD3, TRAF6, SH3BP4, MICALL1, PCYT1B, PDGFD, CASP9, ACAD10, CASP3, UMOD, NR0B2, CAV1, BRSK2, ADIPOQ, UGGT2, IGF2, INS, ARHGAP4, KCNMA1, PSMD4, CCKAR, RFC5, CETP, BAG6, GPR183, PTK2, VAMP7, WDR48, SELE, CAMK1D, DRD3, THBS3, TRDN, PSMD5, USP1, CYP4F12, PACSIN3, ACSM4, PSMA1, ICOS, MAP3K8, CDH13, PSMA4, FGF1, FCRL3, ABTB1, EPHX1, GATA1, SERPINB1, DLG3, PLB1, FZD5, SNRPD1, HCN2, SPDYA, TAS1R2, TBK1, RAB26, HMGB2, OR6B2, TOP3A, SPRN, NEUROD1, FGF13, ZNF540, TNFAIP6, CLASP1, PSMA3, SCAP, PPP6R3, CHST2, SERPING1, DRD1, TEFM, PPP3R1, KCNN4, ZBTB48, MAP3K10, RANGAP1, RAB3D, RIOK2, XIAP, LSS, SPTSSA, SLC12A8, SOX4, FGFR2, PFKFB1, LYPD4, INSR, STAT5B, JUNB, EGLN3, FADS2, OPN1MW, VANGL2, ATP2B2, BMF, CARD18, ZNF658, RNF213, CD14, ATP2B1, PGK1, SCN3B, USP44, TNFSF12, ITCH, SLC38A7, PID1, PRKACA, EIF4E1B, LAMB1, LIN9, NEDD4, DHX37, SMAD2, IL12RB2, UPK2, TPR, SPAG5, CDC37, NOTCH1, LCN2, CDH1, CEP290, OSBPL7, DAB2IP, NR1I3, NCF2, SOCS5, HPN, SYT5, BCL2L1, PRTN3, RPS29, ITSN2, CDC42, DISC1, POLR2L, PLPP3, MIF, CFAP54, P4HB, CASP8, EXOSC2, LRTOMT, ARHGAP12, PIK3CG, ZNF804A, EGR1, PSEN1, PIAS4, MBP, EDEM2, GADD45A, CCN5, RHOF, DMTN, ASB1, HCLS1, BNIP3L, FANCA, NUSAP1, DRD4, MSR1, EPS15, ABL2, FGF17, G0S2, PPP1CC, ALS2, DLX4, METTL16, MTOR, ISG15, WASF1, UBQLN2, GLUL, GPR78, TLR10, CAPNS2, RPS26, DOP1B, SPP1, PPP3R2, FGD5, HGF, SIX4, IL15, TNKS2, CLIC2, TBCK, SLC6A7, NODAL, SLIT2, TRPM2, RAB27B, OSBPL1A, LIPA, HLA-F, PKHD1, SLC9A1, PSKH1, CAPZB, EHD3, MDM2, FXYD6, SLC25A24, NMT1, SPEN, PLBD1, GTSE1, ATP6V0A1, DDX5, THBS1, PARP1, TBX1, PSAPL1, TXN, WDR5, NELL1, SFN, RYR1, ARL6, NCBP2, GDF1, LSM11, FOXE1, CD80, CDC42EP4, UBE4A, HERC4, TRPM7, SF3B2, CFL2, CAMK2B, LEFTY2, NUP62, MYH11, SLC6A6, SIRT1, EIF4EBP1, HCK, IQSEC1, OSTN, ZFP36L1, DVL3, SULT2B1, XRCC3, DLAT, FZD4, SCX, DDX21, NR1D2, LRRC70, LSM1, H2BC11, AMELY, SOCS4, NELFB, DCC, THOC2, ITGAV, TAF1A, SBK2, EXPH5, LLGL2, GDI1, MTERF3, LONP2, TPD52, ISG20, LHCGR, CALCOCO2, ACTG1, LOXHD1, CYP1B1, CKAP2, ZNF146, ADH5, SUCO, ABCA3, FASLG, PLCG1, PSMB11, POM121C, PODN, RAD52, MYOM2, SLC26A11, GPNMB, CHEK2, BDH2, NUP155, PKN2, SEC31A, MEN1, LRPPRC, CDK5RAP3, ANO6, PKM, P2RY12, E2F5, LARP1, SLC22A3, PSME3, OXSR1, NFKB1, LZTS1, XBP1, BCL10, PARP16, SRP68, ANKRD53, EGLN2, CSNK2A3, DUSP6, PITX2, MICA, ZNF141, MADCAM1, RPL27A, PLCE1, SKP2, SCARB1, CCL21, UGGT1, CSK, SETMAR, NUDT15, TIMP1, SLC6A4, INPP4B, TSHR, PSMD1, PSMA7, ACSM3, NR0B1, GCDH, FLT3, CNKSR3, PRKCG, RAB6A, TAS2R5, CEL, PPARGC1B, STRA6, CCDC88A, CDH26, ZNHIT2, PDK2, RAD17, STYK1, APOBEC3A, ALG1, PLA2G4B, NRBF2, RRP8, FIGNL1, LATS1, SRC, ALOX15B, GABBR1, APOD, PRNP, NR4A2, SERPINB13, LPAR3, GCLC, C1QTNF3, ALDH5A1, CD34, COA3, VPS11, PRKCE, CFP, FKTN, HAS2, GABRG3, PLTP, FGF2, TSLP, HTR4, MAP3K7, CDC27, SMC2, CDC50A, TAB3, FGFR1, COA8, PIAS3, CCL19, NR2F2, SORBS1, SULF2, MAP4K4, NUP85, ECT2, TERF2, PARM1, FGF12, FZD8, SPTLC3, ZP4, TIMM44, DCAF7, PARD3, RAB4B, HDAC10, HTRA1, RAB29, VCPKMT, ADAT3, EXOSC4, BTRC, CREB3L3, SLC4A2, CYP2S1, PSMA6, TRHDE, FADD, TP73, POLR2E, EXOSC3, SRI, CREBBP, TNK2, PLA2G10, GOLPH3, XAB2, HSPD1, INHBC, COX7A2L, MAP3K11, MINK1, PDCD6IP, NDUFAB1, IFNGR2, CSNK2A1, CNNM4, FGF18, UBASH3B, CCL4L1, F11R, IRS2, HACD3, USP16, BANF1, TIAM1, S100A10, AKT1, UBE2E1, HABP4, SLC11A1, RPL18, DSTYK, TBX20, LDHAL6B, PLK3, ADAM10, PLA2G3, ZFPM1, CSNK2B, IPO13, IGF1, RIPK2, MPZ, PRKAR1B, RPL17, RPLP1, SLC6A17, SKP1, ITGB5, FERMT3, RNPS1, SRPK2, ANO1, CSF1R, GBP5, OR51I2, EHD1, ADRA2A, PPARGC1A, PAQR3, JUND, PAM16, PSMD9, FBXL20, WAPL, TAB2, SNX8, FLT1, KIF18A, CNN3, PRKCZ, MAGOH, CUL2, PITPNM3, SCYL2, SUSD5, HYAL3, FZD1, MDFIC, ABCA4, IL2, INO80, CMC4, RNF13, POLR2A, PRMT2, TRAPPC1, TRUB1, MMAB, PSMD8, MLLT11, MT-ND6, RPS2, PGM5, SLC29A2, SORT1, CDC42EP5, PKIA, CEBPA, KCNH5, SMC3, HES2, TRIM32, RIPK1, NR1D1, TYRO3, EHD4, COX8C, NOX4, NLGN4Y, VHL, MMP16, SOST, AVPR1A, STAT6, PI3, CHUK, EIF2S1, FLRT3, TBL1X, HCFC1, ELANE, PRKCB, PMM2, TNFRSF10C, SLIT3, WFS1, EXOSC9, HACD2, CSNK1E, TRPC5, KCNK10, ZP3, KIF23, HAUS6, INPP5F, SMAD3, TM4SF20, YKT6, ZNF12, TYSND1, SLC39A12, CASP7, PLSCR1, RRP1B, PER2, F3, CHORDC1, MYO9A, CERS1, DUOX2, IGF1R, CHD1L, LCE2D, TGS1, WNT2, CA2, PGP, NLRP4, HCN3, RPS27A, HTRA2, PPM1F, FMR1, GALM, LPA, ABCA13, CCL16, KDR, MYL11, F2R, SSH1, XPA, ATP6V0C, BIRC3, PDPK1, TRAPPC2, MAP2K2, PPP1R1A, ROBO1, PSME4, PTGDS, INHBA, MYOC, PRDX3, CELA2B, HPS6, SOCS6, FGB, PRKCA, TAF7L, HSF2, CFL1, SMO, SLC22A10, PLCB1, UBASH3A, TDP1, SYT10, KLF2, LATS2, METTL2A, CMKLR1, MLST8, SC5D, WNT3A, TFRC, EZH2, DHODH, FNIP2, CACNB2, PLA2G4D, EAF1, WASF2, CCDC88B, MTREX, COG4, RIDA, ANLN, RTN1, GGT6, NPPC, NUP88, MUC19, CPT1A, RPP14, KCNE1, ALDH1A3, FDFT1, ZNF22, EIF5, B3GALT5, APOC1, TAF9B, NUF2, SYNJ1, ARFGAP1, HBEGF, SPRTN, ETF1, ADSL, P2RX4, SASH1, AKT3, MRPS25, EMD, PPT1, ATP1A4, GATA3, UGCG, HES5, VASH1, WNT4, TSC22D1, MCMBP, BCAN, DCUN1D1, HAMP, NGLY1, YWHAH, TIMM9, MT-ND4, SPAG16, DDX25, TPP1, ATP6V1D, CCNE2, IL12B, ITGA2B, SERPINF2, PCK1, IER3, IL18, CALCRL, POM121, SPART, TMEM117, IFT52, OXTR, AGXT2, DRD5, AGAP1, CARTPT, CREB5, SFRP1, KNTC1, GPLD1, FZD7, COL10A1, CHN1, ZNF135, MYMK, ERCC5, POLD2, ACLY, ITGB3, BABAM1, TIMM17B, KLHL40, BCL11B, PPARA, IDH2, ST3GAL4, GCLM, IRGM, CD40LG, EPC1, NTNG1, E2F4, DBNL, RB1CC1, TNFRSF6B, PPBP, JUN, TRAPPC12, INTS3, BIRC5, EIF4G1, RBPJ, PDGFB, MT-ATP6, YES1, MACF1, UNC5B, ERBB2, MT-ND5, PDGFA, PRDX4, HES1, SUPT5H, BRD1, HTR6, PLK1, MTCL2, MYC, TNFRSF10A, PLAC1, ADAM17, GALNT10, MUC4, E4F1, ASB11, CD38, ACE2, CROT, RPS19, METTL3, NSD1, ATF4, LARS1, TBC1D5, MAP2K1, FGF19, SNF8, WNT1, RIOX1, SLC25A29, RPL5, PCDH18, CDC14A, HIF1A, ZNF263, ABLIM1, HGS, TSG101, PIM2, LBP, SLC2A2, PSMD6, PGAM4, LSP1, AURKB, NIT2, GOT1, PIP4K2B, CXCR2, PROX1, DDIT4, TAS2R1, STT3A, RPS3, SKOR2, FLT3LG, CHST7, CCR7, NDUFB1, MAP3K14, GDF2, UFD1, CA14, GPC1, FGF10, CRHBP, ASAP1, CXCL9, RPS25, PIAS1, VAMP3, GAL3ST3, SAE1, POPDC1, LCE2A, CD36, DAPK3, CX3CL1, ZDHHC21, LSM5, PDE8A, NGFR, CFI, PROK1, BRD4, HDAC9, NHEJ1, H2AC7, FSD1, MAPK8, RGCC, B3GALT4, ALDH3B1, RAD51, APOC3, PLCB4, CACNG8, CEMIP, TNNT3, TMEM8B, IKZF4, MRPL24, ST3GAL2, PLPP1, PRKCD, CREB3L1, SETX, RSL1D1, TRIM22, TBCD, PRKACG, TXNL4A, OR7E24, NECTIN1, POLG2, JAK3, GM2A, TIPE3, GADD45B, ICAM1, PIK3CD, PLK2, ATP5PO, CYP27B1, ACER2, GAS6, VWC2, ANAPC11, SNRPD2, GNG8, IL12A, CDC34, PPP2CA, PAK3, SLC2A1, JAG1, RDH16, SLC39A4, SLC30A6, FBXL5, SNCA, RHOD, CKMT2, CDH12, CEP295, PSMA5, ARID1A, UAP1L1, COG3, TRAPPC8, GNG2, SNW1, DHRS3, WTAP, TTN, POMC, GPAT3, DRD2, HLA-G, WNT10A, BANK1, SLA2, TRIM25, PRDX5, SYT17, NUP153, MAP2K4, FIS1, ALG5, ADCY6, TMEM109, CREB1, TBC1D9, ESR1, TXLNG, IQCB1, SPON2, NOD2, GABARAPL1, SBK1, NDFIP2, PSMD3, ZDHHC15, CACTIN, CYBA, STX3, AKT2, SOX8, HAVCR2, HHLA2, FARSA, PIK3R1, RRS1, WIPF2, DGKQ, RNF10, RAP1A, CRK, REV3L, FBN1, IRAK1, PRKDC, ESRRB, BRINP1, ADSS1, RNF121, EMP1, FZD9, CCL8, CD52, PGM1, SOX9, DENR, CAPN3, GABARAPL2, TECTB, CTBP2, SCN2B, ETFDH, GRB2, FGA, TUBGCP3, ANK2, AURKAIP1, DLX5, TIRAP, DHX38, AGR2, TIMMDC1, CDKN2B, TCF3, SMAD9, ADCY9, STK26, SLC16A14, PSMD2, FOXO3, WNK3, GNG5, PCK2, GRK4, MAP2K5, ICAM2, UBA52, MAPK7

Column: DataSheet_1.xlsx-Supplementary_file_1-Unnamed_45
Caption: R-packages limma (28) and clusterProfiler (29) respectively. The gene set libraries for GSEA ( **Supplementary File 1**)  Gene set library for GSEA  Click here for additional data file
Genes (980): EP400, CNOT12, HTR7, CASP3, FZD4, NCKAP1L, MKS1, UBE2NL, DPH6, APOD, AWAT1, GSPT1, GSTO1, XIRP1, NTNG1, SLC2A2, TIGIT, RNF216, HEXA, COL11A1, CCL20, SLC22A11, CORO1C, PFKM, RPRD1B, FPR1, FZD6, LIPE, LHCGR, MAN2A2, BAG5, PSMB2, CDH1, LARS1, FZD9, AKT1, NOS1, TNFRSF10B, ACACA, SCARB1, NRP1, FTH1, BANK1, AHSG, TJP1, FADD, BARD1, XPA, BTRC, LEFTY1, SULT2A1, TRAF3, PAK3, NLRP4, GADD45A, LGALS3, BID, NTNG2, PRKACA, HLA-B, ABCA1, PID1, JUNB, STK3, BCL10, OR51I1, WNT10B, WASF1, DYNC2I1, PRKCI, LDHAL6B, VPS11, ARHGAP44, SLC25A13, IL15, STARD10, CDC42EP4, NUP85, WWP1, B3GNT8, FGF23, GREM1, PRKCD, H2AC6, NTSR1, NCKAP1, KIF5B, TNF, PRKCE, TIMM17A, INSIG1, PSME4, ZNF207, ATF4, MYH10, CD79B, SCG2, GABARAPL2, CPNE1, RNPEPL1, PSMA7, APOBEC3C, SLC6A5, LYPD5, TLK2, TPP1, LGALS1, CTNNB1, GABARAPL1, C3, UNC119, NUP42, XPC, PEX26, CD36, SF3B3, EPHB4, SLC12A8, SUCO, EGFR, LPL, GRIN2B, EGR2, POM121L2, NRDC, KIF2C, MLLT10, GRIA1, NLRP1, CD14, ACSM3, REG1B, MRRF, PLBD1, DDX43, NTF3, CDC27, NR0B1, CCL13, PSMD1, CENPF, PARN, TPR, GLUD1, PKIB, SDCBP, NKX6-1, PAK6, EHD3, APOL2, ARNT, SOX9, PSMA8, MRPL32, CHORDC1, ADRA2A, PNOC, PRKD2, SMAD7, SETMAR, SLC24A1, RIPK1, VPS37A, LCE2B, EHD1, BBS4, MAP3K14, ORMDL2, SF3B2, C5AR1, ERCC1, PATL2, SLC30A10, ZP3, CETP, CERS1, SH3GL2, PPARA, GDF3, MVK, STK24, PPP3R2, MUSK, TUBB, ANK1, ORC3, KLF4, TREX1, MYO1D, CCDC63, TP53INP1, CASP14, NHERF4, TAB3, HMOX1, GPR3, EDEM3, UBASH3A, TNFAIP3, CCT5, PABPN1, CFTR, CREB3, CSF2, BCAT2, FOXE3, MAP3K5, GLRA1, MAP3K7, MTFMT, ERCC2, EYA1, SFN, TAB2, SCN1B, OSGEPL1, HHIP, EGR1, METTL16, NDUFB2, FBXL22, SERPINF2, SMAD2, RPS27A, CD38, PIK3R1, CCL22, FZD8, LALBA, GNPAT, PRKCG, TSPAN1, AAAS, OSBPL8, TLR2, F2R, UTP20, PARP14, WLS, PER2, RET, IFIT2, MAP2K5, CPE, SLC4A4, DOCK7, KCNQ4, ESPNL, SLC6A9, BIN2, GDF2, WFDC1, WWOX, ACTL6A, NDUFAF7, PLD3, FYN, RPL18, STAT3, HCK, TAB1, SMPD2, CDC23, CREBBP, RAD50, FLNB, AMDHD2, BCL2L1, ADCY6, MTERF3, RAB9A, FKBP1A, ELANE, PALM2AKAP2, IL6R, FANK1, PSMD3, HSP90AB1, TBCD, PIAS2, ECT2, MAP2K2, RNF126, FIS1, KCNH2, CALCA, ABLIM3, LSM5, GPR37, CCND1, THAP9, DYNLL1, TAS2R4, ZC3H12A, HES6, MCOLN1, PSMD4, ZNF268, ETS1, MYF5, MBIP, EXOSC4, MSANTD1, ARSB, TP63, RIMKLB, INO80, EPG5, H3C15, HECW2, LATS2, NOX1, PAQR3, SETX, ARPIN, SLC37A4, ABCA7, DAB2IP, EHD2, CD80, CREB3L1, MFN1, EIF2S1, MAP2K1, STX7, PICALM, ALDH3A1, DECR2, SRPK1, ALG2, DIS3L2, BMF, DIS3L, ZNF148, APOE, NOTCH2, UBE2E1, AUTS2, SLC25A17, MUS81, FGF18, SSPN, ZDHHC8, SLC26A3, PPP2CA, LSS, NOX5, GPR183, UBE4B, TRAF2, DCC, MON2, CX3CR1, TRAF6, PRDX4, CFP, FARSA, SLC6A15, E2F3, RAB5A, ATP6V1B1, QRFPR, HCFC1, TBC1D8, POM121, PKN1, BLM, FBN1, TWIST1, AHSP, MICALL2, RGCC, HSF5, NUDCD3, PHB2, SOX17, BAG1, SMG6, PSMD9, PTTG1IP, APC2, IL20, NLRP3, STAM, ACSM1, ZNF16, FGF5, ACER1, SOX3, PLPP3, AMH, SLC25A51, FNIP1, ATP6V1E2, HAS1, MYD88, NHERF1, JUN, STX5, CLIC3, ATP6V1C2, IFT74, PPP3CB, ARL6IP1, XIAP, TBCK, FGF13, CPLX1, PSMD5, NMT2, SDC1, APOC2, UCHL5, SFRP1, MT-ND5, FGF10, ADRA1A, PLA2G4E, SDK1, PSME2, XRCC2, RTKN, WNT3A, PXN, PDPK1, PFKFB3, GNG8, APOL1, DLX4, RPS28, TRAPPC2, PLA2G4C, NGFR, GSTM5, OR2A4, LTA, SRF, EIF6, PCF11, NLK, FLT3LG, MDM2, NDUFA7, KRT32, SRI, DDX1, IRGM, PRDX6, ACTG1, ESR1, SLC25A10, SUPT5H, RAB27B, PIAS3, MRPS26, PDGFC, SLC11A2, PKMYT1, LARGE1, CDC14B, VPS33A, SLC30A5, POU3F2, PDILT, RPL17, RPS3, DSTYK, RAB33A, E2F6, ICMT, GNB1, FZD2, DSCAM, WNT4, HIF1A, NXF1, MAVS, SNCA, AIRE, ITPA, KHSRP, FGF20, MRPS7, NKX2-6, EPHB2, INPP5D, PRKD1, MEF2C, PPARGC1B, HACL1, KPNB1, FZD7, CNGB1, MT-ND1, KCNMA1, STAG1, NUMA1, RFC2, RAB11FIP5, GNB4, SLC38A8, MRPL2, UGT2A2, MT3, SERPINF1, AQR, ATP7A, DHX36, ANGPTL3, ABLIM2, ALOXE3, ITPR3, RHOC, RNPS1, HES1, NT5C3B, CXCR1, ANO6, RAB11A, MICB, TRIM27, FLT4, RPE65, CYP2B6, TBC1D15, TAF11, JTB, NR1D2, NR2F6, ABL1, OXA1L, TFF2, ST3GAL3, HLA-E, RPL19, GBA1, ME3, MASTL, CARD10, SLC12A9, RAB27A, QTRT2, S100A12, CTBP2, DCN, CDY2A, PSMA6, ST3GAL2, ATF6, LPAR4, TAF1B, ALOX15B, KIF13A, SPRY2, TMEM119, TRIM71, RAE1, SUMO1, CEP97, HOGA1, FGD6, FFAR4, PNPLA2, HES5, SNRPD1, SETD2, SGK2, PLAU, TPPP, HTATIP2, KCTD11, SMC6, SYT16, PRKCA, ATP6V0B, TP73, SERPINE1, RNF125, USP26, AVPR1A, A4GALT, POLD3, ADIPOQ, HPSE, TFRC, CCR10, LRRTM4, GATA3, ACADVL, OSBPL6, TBX5, RPS29, MTSS2, ABCF1, NUAK1, PPT1, UQCR11, LRRC4B, GNG4, JAG2, FOXM1, PITPNM1, CLP1, GABARAP, ADCY7, GSTO2, STX4, MC1R, POLR2J, STK33, NUP155, VAMP7, NGF, CD276, RRM2, NR4A2, SYT4, GADD45B, GLRX2, PFKFB2, CHP2, PSMD6, IGF2R, MYC, IGF1, HACD1, UBTFL1, STAT6, FERMT3, ACVRL1, SLC30A8, IL12B, UHRF1, FST, PLA2G5, CHAD, RPL6, DDB1, ACTB, BTBD2, PSMB10, SPRY4, BRINP3, ACTC1, ARC, IYD, EPHX1, RAB11B, SRP68, PTK2, ABCC11, JPH1, ARHGAP35, CAPN3, PYGO2, DVL1, ASCL2, PLAT, SOD1, PPARG, ENO1, BMP10, ZNF335, POLH, DAG1, COA1, HADHA, RPA2, HTRA2, EXOSC3, AHCY, ESR2, IRAK3, CYP2E1, PSKH2, JAG1, BCR, PIK3CD, RAB6B, WNT3, THOC1, SPI1, MINPP1, ENG, PSMA5, INSR, FASLG, RPS19, SMAD1, SLC22A5, RYR1, SELE, LIPG, TIMP2, CCL18, CDC42EP5, WASF2, ITGB2, PTGIS, HDAC6, PGP, ANK3, FLT3, APBB1, TNFRSF4, CBR3, RARG, PSMA4, SULF1, CUBN, RIC1, RPS27, RILP, PSMA2, OST4, RPS6KB2, CSF1R, IDH2, NFKB2, CEP131, ALDH9A1, SLC39A5, SMAD4, NSF, FBXL2, IKZF5, IFT20, P2RY4, STOX1, LDLR, PRKAG2, VAMP8, HAVCR2, ADCY8, DTL, PDGFA, ENPP7, UBE2V1, IL12A, WNK1, NFKB1, NUP37, CDC37, PPEF2, OR2A25, VCL, VTN, SORBS1, RRAS, FBXO31, STAC3, NEDD4L, A1BG, SPSB2, STAT1, ACADM, CDC123, ADAM15, PMPCB, KCNH1, CASQ1, CD46, FNIP2, HFE, CRK, KCNN2, SPRR2A, HYOU1, LGALS9, TNFRSF8, TREM2, SAA1, CCL8, ANK2, OPRK1, HNF1A, ISG20, UTP14A, ITGAL, SCN1A, GRAP2, NUP62, H2BC3, NKX3-1, EXOSC1, EP300, GDNF, DRD2, E2F7, NMBR, CLRN1, ZFP36L2, DGKK, WDR48, GOLPH3, IRS1, CHAMP1, NBR1, ARSK, TOMM70, NMT1, TNNT1, PITPNB, CUL1, E2F1, ZNF580, CACNG2, MAPK9, CHPF2, THUMPD3, PTGES, CCR1, HNRNPH1, ST3GAL6, SNW1, ARRDC3, TENT4A, TAF1, ZNF703, FGF16, PLK2, ARHGEF19, INTS3, EMD, MANF, HSPG2, B2M, XRCC6, WWP2, PRIM2, INHBB, TRAPPC5, HPRT1, GABRG2, MYMX, DUSP3, PDK3, LPAR1, BSG, YWHAH, HOXA5, GLTP, CCL7, B3GALT4, CHMP3, TPM1, TAF9B, ATF5, LBP, CLSTN3, IGFBP3, NXN, NODAL, LRPAP1, TOMM40, IGFLR1, C5, DMTN, CRY1, SOX4, TUBG2, IGFBP5, CDH13, KIDINS220, STOM, TNNC1, AP2B1, LIF, DZIP3, PSMD2, UGGT1, MDM4, PARP12, RUVBL2, F2, GRID1, DAXX, NLRP2, PIP5K1A, GIP, PLCG1, ANKRD53, DIAPH1, KLF10, CHST9, HDAC2, NPEPPS, RPS24, A2M, ABCD1, SPAG17, RAD17, LAMP2, NCBP1, NFYA, MED25, TRIM44, CDH15, DYNC1I1, TNFRSF21, LGI1, CREB3L4, SUSD2, FMR1, RAD18, KLHL10, ST13, PRKCB, SFTPA2, BIRC6, TNFRSF10C, RPS2, ATP6V1A, C5AR2, IGF1R, INHBA, PDGFB, LPAR2, CARD6, NCAPH2, FGF7, PAQR7, HASPIN, F5, JSRP1, EIF4G1, HAMP, TCF7, PTK7, DHTKD1, CHUK, VPS26A, MACF1, VAV2, AVPR1B, CCND3, LZTS3, N4BP1, CREB1, SF3B1, PLA2G4A, PCYT2, UHRF2, ASL, CYBB, VASH2, PCK1, B3GNT2, COX7A2L, RABGAP1L, FIBP, RPL10A, VPS13A, P2RY13, TXNRD1, TIRAP, PIP4K2C, MIF, PIN1, EZH2, F2RL1, PLCB1, PIP5K1C, MRPL10, DLC1, EFR3B, ATXN3, GPLD1, XRCC5, KMT2C, TMEM255B, CHAT, FGF2, MUC4, PHB1, MFF, MTERF4, MAP2K7, SMARCAD1, RFFL

Column: DataSheet_1.xlsx-Supplementary_file_1-Unnamed_46
Caption: R-packages limma (28) and clusterProfiler (29) respectively. The gene set libraries for GSEA ( **Supplementary File 1**)  Gene set library for GSEA  Click here for additional data file
Genes (992): E2F7, TPSAB1, CCL7, TIPIN, ERBB3, RHEB, LAMTOR1, TRIM33, RAB13, PIK3CG, GGT1, UTP14A, SH3KBP1, GRIA2, RPS14, RAP2A, EZH2, RACK1, MT1M, FGFR4, TNFRSF4, XIAP, FADS3, WWP2, BANF1, FBN2, POLR2F, LMX1B, NRDC, TRERF1, BAG2, CYSLTR1, STAR, NFKB1, HSF5, STK4, SDC2, SRM, PRKCH, GPLD1, GNB1, MACROH2A1, IPO13, UNC119, CCL5, NEU1, FOXA1, DOC2B, PRELID3A, IL22, LRRC4C, SLC5A5, WNT4, KDR, S100A10, SMAD4, SDHAF4, CLP1, GAS2L1, MAN2A2, AKT1, EXOSC2, UBE2D1, RAB29, NEDD4, SLIT2, PSMD3, MPV17L, TP73, IRGM, BIN2, ZNF451, CLIC2, HES5, CSNK2B, RPS29, RPS26, CDH13, CCR7, RAP1A, TAS2R3, FGFR3, ITPR1, NLRP3, CDC27, COX8C, PRNP, ANKRD7, CLN3, THADA, NDUFA13, EEF2KMT, TNNI3, HHEX, CD276, LDLR, TNFRSF10A, PTGFR, STX7, SPTBN1, NCF4, GRID2, ZNF703, DMD, SYNJ2BP, DDX41, NOTCH1, PID1, MUSK, ATP6V1D, PDGFA, EIF4E, VAPA, PSME4, WNT10B, GSTP1, DCSTAMP, ARHGAP10, CYP4V2, PRDX5, EGLN1, ZSWIM8, ELL3, JAG1, RPS6KB1, MYBL1, RAB3C, TRAPPC5, INPP5E, MAP2K5, GSTM4, BAZ2A, PPP2CA, EIF4G1, ENG, PLK1, SOX9, ALKBH4, HAUS1, AZIN1, CLSTN1, BTRC, ACTB, TP53BP2, NUDT14, NGFR, CACNB3, CHUK, HLA-F, CHCHD4, GRB2, DLG4, DACT1, VAMP3, MAGEA2, PAF1, EGLN3, ITSN2, EDA2R, HSP90AB1, EYA3, TBCD, CTSO, PROX1, IRS4, BLOC1S5, GATA3, NFKB2, CLDN11, CTAGE1, MT-ND2, PDE2A, GABRG1, TACSTD2, VPS13A, RPS28, TNFRSF10B, RB1CC1, NMT1, UBQLN1, GLRA2, HTATIP2, ATF4, SCN1B, DPYS, GPM6A, PSMD7, APOA2, SELE, TSHR, AVPR1A, FGF13, NR1D2, EIF2S1, HTR6, RNPS1, CDC42EP3, GLB1, FGFR2, FGFR1, CCNO, DEFB1, THBS1, IL10RB, CCL26, TRIM72, TRAPPC8, FAF1, IL1B, CDK9, LIPC, NELL2, CDC42EP4, VASP, PLA2G5, STARD10, FOS, CER1, CPD, AP2M1, FGA, TRPC3, PFKFB3, SIAH1, TNFAIP3, KAT7, BMPR2, NCKAP1L, FGR, IL22RA2, HYOU1, EIF2A, SPDL1, ALAS2, TXNIP, DHX38, AKT3, MCPH1, MAPRE1, MCCC1, CSNK1E, ITGB4, METTL16, FXN, STAT5B, TRAF6, BIRC7, C1QTNF3, PIP5K1B, SERPINH1, PARP1, CCN6, HERC2, ANG, UGT2A3, NDC80, THOC3, GLYAT, PAK2, FLOT1, INCENP, ASL, PLCG2, IL12A, IER3, QTRT2, TMPO, CREB3L4, VASN, CCL22, PRMT1, NKX3-1, ARL2, NDUFAB1, TCAP, IFI27L2, CHEK2, SELENOI, B2M, CCL11, SERPINB13, TENT4A, ACTC1, SLC16A3, NONO, EPS8, H2BC5, ITGB8, SSPN, DEFB106A, SLC43A1, DRD3, UBE2R2, AQP1, USP47, RPRD2, FZD2, INHBE, KLF10, PEDS1-UBE2V1, OFD1, ST3GAL1, RNF181, PRKCI, XPA, ATP6V0C, PSMA7, INHBA, PSMA4, NR2F2, TPST1, CNPY4, SOD1, VPS37B, HMGCR, RACGAP1, NUP37, OPN1MW, RPL9, CYP51A1, CCDC88C, GJB1, NUGGC, ACVR1C, MAVS, PITX2, FARP2, PXK, PRKAR1A, PAK1, CARD16, OR6B1, CSF1, WASF3, CREB3, ACKR1, SMAD1, IL16, NR4A2, STK26, PKMYT1, ODF2, CHORDC1, PLPP3, TNNI1, STX5, MIF, IL1A, DAB2IP, GGT5, IL21, IGF1, ATG7, GABRR1, ARHGAP17, TPX2, UROS, ADGB, NRP1, INSRR, PAK3, IRS2, RYR2, PRDX3, MRPS23, LEFTY2, KMT2A, FKBP1A, NET1, CPXM2, BACE1, SAT1, PGP, F2RL1, SNX9, COX7A2L, DSCC1, CD58, PAK5, HCRTR1, VAMP2, E2F8, MAP2K1, ERAP1, GFI1, PDK1, RFC3, DRD4, ZNF268, UNC93B1, NGF, FIS1, NUP42, DHRS9, FGF23, TAOK1, GRIN2B, B3GALT6, FPGT, MTERF3, SLC22A2, COL2A1, LRP8, SLC37A4, MCIDAS, LSM4, LYN, CD14, SH3GL2, ELFN2, CDC14C, ABCB11, EIF6, KIF3A, PPP1R1B, FZR1, TSHZ3, CREB3L2, PRICKLE1, PCNT, MYD88, MRPL22, PIK3R1, AIRE, INS, POLR2B, VAMP8, DHRS3, SDHAF3, NEGR1, REST, PFKFB2, RAB5A, SMAGP, LTBP2, INSR, ATP6AP1, APOC3, MAP2K3, MAN1C1, TAF1, RHOA, FLRT1, RAB8B, TJP1, SPRY3, HARS1, LOXHD1, IFIT1, PLSCR1, MET, ENO1, TAB3, SRGAP3, TPCN2, NDUFC2, GGT6, GBA1, DOLK, PFKL, PPP4C, UBE2D3, GAL3ST4, EIF4G2, SDCBP, RAB6C, ELANE, PPP1R1C, RNF144B, LELP1, DDAH2, ICAM1, IGF2, GLIPR2, SRC, PNPLA6, CD79A, TSLP, ATP6V1G1, PSMD2, HRAS, PPARA, GAPDH, RNF213, PHKA2, BLM, SKIC8, TRAPPC12, BAK1, CCL23, DAZ4, NTF4, PLPP2, IL6R, ESR2, FA2H, YTHDF1, PIAS2, ERCC6, FARP1, GATA1, ALG1, NPPA, PHB2, BNIP3L, PLA2G4E, A3GALT2, TAOK2, PRKACG, LONP1, CHEK1, ATXN7, PRR16, PRKCA, CADPS2, NDFIP1, FOXJ1, LONRF1, IFI30, BSCL2, ESRRB, PRIM1, GATA6, KCNJ5, WFS1, PIGR, TAF9, RXRG, NR0B2, CXADR, RAE1, CSTL1, WASF2, SRMS, PRKCD, TAF12, ATP5F1C, HPN, ABCD1, JUND, STK24, NCAN, NKX2-1, CDH10, RAB11A, EPHB3, MYOM3, CYP1B1, OMP, ACADL, BAP1, STAT1, MFF, CCDC88B, CASC3, FSCN1, PDGFB, SH3PXD2B, MUS81, DEFB127, LGALS3BP, SETMAR, LSM1, PTGES, CETP, GNG4, SYT3, S100A11, SDC1, CTSK, GDF2, CYP27A1, BRINP2, APOE, MRPL30, SPATA17, PTCH1, IFNL4, PROK2, SYT15, IL12B, EZR, TYK2, COX17, GABARAPL1, SALL1, KPNB1, PAQR8, SYVN1, TYRO3, GBP1, CCL17, CDT1, FKBP1B, MIA3, SPRTN, SET, IL1RN, NUP35, UQCRB, FPR2, ESR1, MYO1C, MINK1, CYBA, KRAS, FLNC, KYNU, VWF, ITGB2, TRAF2, ZNF19, SEZ6, P2RY12, PLA2G4D, BTK, PIBF1, GBA2, JAG2, PIAS4, AMIGO1, SPAG17, CNKSR2, THAP5, TCF7L2, RIPK2, RAB27A, SLC22A4, B3GNT7, CDH11, RUVBL2, KAT14, NGLY1, ACAA2, PRKACB, DCTD, DDB2, NR1H3, DAG1, RIMKLA, RGS11, SLC39A4, NUP153, NOX1, HDAC6, EGR1, SRPK2, PMVK, CREB1, KCNN4, CRYAB, NUP62, PTGIR, EMILIN1, RTP2, AIFM3, GDF3, UBB, RPL19, NDUFB1, ACE2, STAT6, HGF, TARS3, INHBB, TNFRSF12A, SREBF2, CDCA5, ZP3, SELP, DCUN1D3, PTK7, MAGI2, DDB1, SALL3, PLA2G4F, SERPINB6, PLA2G4A, GLE1, GPR84, ZC3H12A, CLRN1, ZCRB1, DMAP1, SLC6A1, ALDH9A1, MEF2C, VASH1, LDHAL6B, SPHK1, SYDE1, SUPV3L1, TRAPPC3, ATP1A3, PRKG2, MTRF1L, LPAR3, MAP2K2, CTU2, MAP3K7, GBP5, ADCY7, SLC5A10, NODAL, RSU1, F7, H2BC18, FADS1, HES1, STAT4, ATRAID, IL12RB1, UIMC1, MTOR, RORA, RPL3, PDGFC, GSKIP, PPARG, M6PR, C2, RPL39, PRTN3, PSMA6, RPL27A, SLC38A7, TXNL4B, KNTC1, ATP6V1E2, ANKZF1, CHST5, AMER1, OMD, MAP3K10, HOXD3, EMD, CACNG3, GCGR, OR10J1, HIF1A, NUBPL, G3BP2, STX3, NXF2, VGF, REEP1, STMN3, RPS27, AGER, RASGEF1A, RAB3A, CUBN, SYK, SLC38A2, ECT2, TMEM198, SOCS5, NUP88, IL17RD, PDE8A, NOS1, TPM1, FGF18, ACTL6B, VCP, FKBP11, SIAH2, BRSK1, PDPK1, STK31, PLS1, ARRDC4, MAP4K2, NLRP2, MARF1, LAMP1, RITA1, DCXR, WIPF3, TAB1, KMT2E, SUPT5H, MED20, GNS, SRGN, COX6A2, DRD2, ZNF263, TAB2, JAM3, PRC1, ATP6V0A2, PGF, ABCA5, PLA2G12A, MAP2K6, CEBPG, FZD4, ARRB1, SASH3, PPP1R27, VTN, AIP, FZD3, RPL5, PLPP4, XRCC6, PRKCB, DEFB114, SOX4, ZNF17, ANKRD6, MED27, BTC, PNLIP, SETX, UBA52, IGFBP3, IPO7, KAT5, HLA-G, FZD7, APOD, TNR, SNUPN, PRPF38A, PRKD1, KRT31, PDGFD, FZD5, SLC22A12, F2R, SGK3, PIP4K2A, ST3GAL3, NELL1, PSMB7, LRRC8D, GALR3, CYP21A2, PABPN1, CLASP2, CCNY, CCSAP, POM121, PSMA3, RBPMS2, SLIT1, ALDH1B1, MCHR1, VTI1B, SOCS1, CACNG2, LIPT2, RAD18, VPS37D, CEBPA, IGF2R, ART4, PSMD1, PSMA1, ARHGAP44, CD47, SLC25A11, ABCA7, RPS27A, SLC17A3, GPC4, LPL, TRIL, AFAP1L2, PTK6, KCTD11, EXOSC3, PLIN1, CDKN1B, EVC2, TWIST1, PGD, PRKCG, SVIP, ZNF304, TMEM14B, EIF2B1, NLN, DGKI, PLA2G1B, GRPEL1, ARPC5, PSMA5, CREBBP, ANK2, PRKAR2B, PSME3, PLA2G4C, SNCA, ATP7A, NOP56, CASP1, INPP4B, SMPD2, ANO6, MLLT11, PSMA2, GPCPD1, YWHAH, CRIPTO, ALG6, SPRR2B, PLCB4, JAK3, RAB11B, TNNT2, FADD, ANO1, PRKDC, ZNF256, BCR, HAVCR2, FGF17, SNX25, SPAAR, POLR2K, FZD8, TMEM119, CUL7, ATOH1, SGSM3, ACSM1, TMED9, PPARGC1A, PLAUR, DUSP1, CCNYL1, INO80, APOH, RIMS2, MAPK3, RPA2, MLXIPL, CFL1, LCE2A, SERPINF2, SERPINB8, TPPP, STRN, UCHL3, STMN1, RANBP2, DMBX1, ZPR1, CLPX, ALDH6A1, SPSB1, GNG7, KIF23, TRAPPC9, S100A12, CDKN2A, PARP9, ZNF385A, KLF4, MAP2K7, PAQR3, SLC12A9, CYBB, IL12RB2, PLD4, CTBP1, SPRY1, CSK, XCL1, WDR4, FZD1, LATS1, PLA2G4B, PSEN1, TBC1D8B, RAB27B, DNPH1, NR1D1, PTX3, UBASH3B, ETS1, ANKRD2, PHPT1, LHX1, PDLIM5, ANKRD17, TRIM59, U2AF2, JPH2
